Source: Rummagene, which extracts columns of genes from supplementary tables. Genes are given as human symbols even where the study used another organism, and not in the table's order.

Genes (21): A1CF, APOBEC1, APOBEC2, APOBEC3A, APOBEC3B, APOBEC3C, APOBEC3G, APOBEC3H, APOBEC4, ARID1A, CD2, CUL5, ELOB, ELOC, NEDD8, RBX1, RNF7, SMARCA4, SMARCB1, SMARCC1, SMARCC2
Column: Table2.XLSX-Sheet1-24_genes_with_the_strongest_protein-protein_interactions_with_the_APOBEC_family_members_APOBEC1_APOBEC3A_APOBEC3G_and_APOBEC3H
Caption: Click here for additional data file

Genes (22): APOBEC1, APOBEC2, APOBEC3A, APOBEC3B, APOBEC3C, APOBEC3G, APOBEC3H, APOBEC4, CD2, CUL5, ELOB, ELOC, NEDD8, RBX1, RNF7, SMARCA4, SMARCB1, SMARCC1, SMARCC2, SMARCD3, TERT, VHL
Column: Table2.XLSX-Sheet1-Unnamed_1
Caption: Click here for additional data file

Genes (311): ABHD17C, ACAP1, ADAP1, ADGRG3, AGR2, AGR3, AIF1, AIM2, ANKRD40CL, ANXA10, APOBEC1, APOBEC3A, APOBEC3D, APOBEC3F, APOBEC3G, APOBEC3H, APOL3, AQP9, ARHGAP15, ARHGAP25, ARHGAP30, ARHGAP9, ARHGDIB, ARL6IP1, BAIAP2L2, BCAS1, BCL2A1, BCL2L14, BCL2L15, BIN2, BTK, BTN2A2, BTNL8, C1orf162, C2, C5AR1, C9orf152, CALHM6, CALML4, CAPN5, CAPN8, CCL11, CCL3, CCL4, CCL5, CCL8, CCR1, CCR3, CCR5, CCRL2, CD180, CD2, CD247, CD27, CD37, CD38, CD3D, CD3E, CD3G, CD48, CD52, CD53, CD6, CD69, CD7, CD80, CD8A, CD8B, CD96, CDHR5, CEACAM3, CEACAM6, CGN, CLDN18, CLEC2D, CLEC4D, CLEC4E, CLRN3, CORO1A, CREB3L1, CREM, CRTAM, CSF3, CSF3R, CST7, CTLA4, CTSE, CTSW, CXCL10, CXCL11, CXCL2, CXCL9, CXCR1, CXCR2, CXCR6, CYP2S1, CYRIA, CYTIP, DEFA1B, DOCK2, DOK2, DPEP2, DQX1, EFNA2, ELF3, EOMES, EPS8L3, ERN2, EVI2B, FA2H, FAM78A, FASLG, FCAR, FCER1G, FCGR2B, FCGR3B, FCRL6, FER1L6, FGF7, FPR1, FPR2, FPR3, FUT2, FUT3, FUT4, FUT6, FYB1, GAB3, GALNT4, GALNT6, GBP1, GBP5, GCNT3, GMFG, GNGT2, GPR171, GPR35, GPR65, GPX2, GSDMB, GZMA, GZMB, GZMH, GZMK, GZMM, HAS1, HCAR2, HCAR3, HCLS1, HCST, HKDC1, HLA-DMB, HLA-DPB1, HLA-DRA, HMOX1, ICAM1, ICOS, IDO1, IFI30, IFITM1, IHH, IKZF1, IL12RB1, IL18BP, IL18RAP, IL21R, IL24, IL27, IL2RB, IL6, INAVA, INPP1, ITGAL, ITK, IYD, KALRN, KCNK1, KLRD1, KLRK1, LAG3, LAMP3, LAP3, LAPTM5, LGALS4, LILRA3, LILRA5, LILRB2, LILRB5, LPAR5, LPCAT4, LPXN, LRRC66, LSP1, LST1, LTA, LY9, LY96, MAP3K8, MAP4K1, MAPK3, MCU, MEFV, MISP, MMP25, MOGAT3, MTMR11, MYO1A, MYO1F, MYO1G, MYO7B, NABP1, NCF1, NCKAP1L, NKG7, NLRC3, NME8, NQO1, NR1I2, P2RY10, PADI4, PARVG, PDCD1, PDE4B, PLA2G10, PLA2G2A, PLA2G4F, PLEK, PLS1, POF1B, PRELID2, PRF1, PRKCQ, PRR15, PRR15L, PSTPIP1, PTPN7, PYHIN1, RAPGEFL1, RASAL3, REG4, RGS10, RHOH, RHOQ, S100A8, S100A9, SACK1E, SAMSN1, SAR1A, SASH3, SDCBP2, SDS, SELE, SEMA4G, SH2D1A, SIGLEC1, SIRPG, SIT1, SLA2, SLAMF1, SLAMF6, SLAMF7, SLC44A4, SLC45A3, SMAGP, SMIM12, SNAI1, SNX20, SOCS3, SP140, SPATC1, SPI1, SRC, SRGN, ST6GALNAC1, STX11, STYK1, SULT1C2, SUSD3, TAGAP, TARP, TBC1D10C, TBX21, TCF7L2, TFF1, THEMIS, THEMIS2, TIGIT, TIPE2, TJP3, TM4SF5, TMC5, TMEM253, TMPRSS2, TMT1B, TNFAIP3, TNIP3, TRAF3IP3, TRAT1, TRIM10, TRIM15, TRIM22, TRIM31, TRIM40, TSPAN15, TSPAN3, TSPAN8, TSPO2, WAS, XCL2, ZAP70, ZBP1
Column: Table1.XLSX-Sheet1-APOBEC_family_members_APOBEC1_APOBEC3A_APOBEC3G_and_APOBEC3H_and_its_600_co-expressed_genes
Caption: Click here for additional data file

Genes (24): A1CF, APOBEC1, APOBEC2, APOBEC3A, APOBEC3B, APOBEC3C, APOBEC3G, APOBEC3H, APOBEC4, ARID1A, CD2, CUL5, ELOB, ELOC, NEDD8, RBX1, RNF7, SMARCA4, SMARCB1, SMARCC1, SMARCC2, SMARCD3, TERT, VHL
Column: Table3.XLSX-Sheet1-Functional_intensity_scoring_of_24_interacting_genes
Caption: Click here for additional data file

Paper: PMC9631948
